Paper: PMC6721587
Source: Rummagene, which extracts columns of genes from supplementary tables. Genes are given as human symbols even where the study used another organism, and not in the table's order.

Column: cells-08-00816.nxml--Gene_Symbol
Caption: highlighted the presence of six modules (Table S5) that included genes regulated by RP11-498C9.15 (**Table 6**)  Modulated genes included in the six modules that are targeted by RP11-498C9.15CUL3HNRNPA0SOCS3ANO6ATP5G2PTGES2TERF2ATMNACAPCGF5SEL1LSURF4THBS1VPS45AKT2JUNDRELASRCSTX12
Genes (39): AKT2, BCL3, DDIT4, DUSP5, ELK1, GNB2, HLA-A, IL10, JAK3, JUNB, JUND, LRP5, LTB, MAL, MAP2K3, MAP3K14, MAPKAPK2, MARK2, MEF2D, MXD4, NFKB2, NR4A2, PRDM1, PSMD5, RELA, RELB, RPS6KB2, SHARPIN, SMARCD1, SOCS1, SOCS3, SRC, STAT6, STK11, TFRC, TLE5, TRADD, TYK2, ZFP36L1

Column: cells-08-00816.nxml--Gene
Genes (19): AKT2, ANO6, ATM, ATP5MC2, CUL3, HNRNPA0, JUND, NACA, PCGF5, PTGES2, RELA, SEL1L, SOCS3, SRC, STX12, SURF4, TERF2, THBS1, VPS45
